Paper: PMC10757341
Source: Rummagene, which extracts columns of genes from supplementary tables. Genes are given as human symbols even where the study used another organism, and not in the table's order.

Column: Table_2.xlsx-Supplementary_table_2-gene
Caption: Click here for additional data file
Genes (1594): A1BG, A2M, AAR2, AARSD1, ABCA1, ABCA5, ABCA7, ABCB6, ABCB9, ABCC8, ABHD16A, ABHD17A, ABHD4, ABI3, ABL1, ABLIM2, ABTB1, ACAA2, ACAD11, ACADVL, ACAP1, ACKR3, ACLY, ACTB, ACTG1, ACY1, ACYP1, ACYP2, ADAM33, ADAP1, ADCYAP1R1, ADGRG1, ADIRF, ADORA2A, AFAP1, AFMID, AGAP2, AGAP3, AGAP4, AGAP5, AGPAT5, AGT, AHI1, AIF1, AIFM3, AK1, AKR1C2, ALCAM, ALDH18A1, ALDH1B1, ALKBH6, ALS2CL, ALYREF, AMOTL1, AMOTL2, AMY2B, ANAPC15, ANGPTL2, ANK3, ANKHD1, ANKIB1, ANKRD13D, ANKRD36, ANKRD36B, ANKRD37, ANKRD39, ANKS1B, ANO6, ANOS1, ANTXR1, ANXA3, ANXA9, AOPEP, AP1G2, AP3B2, AP3S1, APBB1IP, APEX1, APLN, APLNR, APOBEC3C, APOE, AQP1, AQP4, ARHGAP31, ARHGAP44, ARHGDIB, ARHGDIG, ARHGEF26, ARHGEF6, ARID5B, ARL17A, ARL6IP4, ARMH1, ARPC4-TTLL3, ARPIN-AP3S2, ARPP21, AS3MT, ASB3, ASCL1, ASIC4, ASPDH, ASPH, ASPSCR1, ASS1, ASTN1, ATF6, ATF7IP2, ATOX1, ATP1B2, ATP5IF1, ATP5MC3, ATP5MF, ATP5MJ, ATP5PD, ATP5PO, ATP6V0C, ATRN, ATXN2, ATXN3, AZI2, B4GALT5, BACC1, BAIAP2, BBIP1, BBOX1, BBS1, BBS10, BCAN, BCAS1, BCHE, BCL11A, BCO2, BDH1, BEGAIN, BEST3, BEX5, BICDL1, BMP2, BMP7, BOLA2, BOLA2-SMG1P6, BOLA2B, BOLA3, BORCS8, BRF1, BRI3, BRINP2, BRK1, BRSK2, BSCL2, BTBD17, BTG2, BYSL, C11orf98, C12orf76, C18orf32, C1QA, C1QB, C1QC, C1QL1, C1QL4, C1QTNF4, C1QTNF5, C1orf226, C2orf92, C3AR1, C4A, C4B, C5orf15, C6orf47, C6orf62, C6orf89, CA11, CABP1, CACNA1A, CACNB3, CACNG4, CADM4, CADPS, CALB1, CALB2, CALCRL, CALM2, CALR, CALU, CALY, CAMK1, CAMK2B, CAMKK1, CAMTA1, CANX, CAPN3, CAPRIN2, CARD19, CARMIL2, CARS2, CARTPT, CASK, CASQ1, CATSPER2, CBLN3, CBS, CBX7, CCDC107, CCDC159, CCDC167, CCDC180, CCDC50, CCDC57, CCDC71, CCDC71L, CCDC78, CCDC80, CCDC85C, CCDC88B, CCDC92, CCL3, CCL3L1, CCL4, CCL4L2, CCM2, CCN2, CCND1, CCND2, CCNDBP1, CCNI2, CCNK, CCNL1, CCPG1, CCR1, CCZ1, CCZ1B, CD14, CD22, CD24, CD38, CD4, CD44, CD53, CD74, CDC42EP1, CDC50A, CDH2, CDH20, CDK10, CDK11A, CDK3, CDKN2B, CDRT4, CELF4, CELF6, CEMP1, CENATAC, CENPS, CENPV, CEP15, CEP95, CERCAM, CERS5, CES4A, CFB, CFC1, CFLAR, CH25H, CHAD, CHCHD10, CHCHD7, CHD5, CHKB, CHMP4A, CHN1, CHN2, CHORDC1, CHST11, CHST14, CHST3, CHST9, CIB1, CKAP4, CKMT1A, CKMT1B, CKS2, CLASRP, CLDN10, CLEC2L, CLIC4, CLK1, CLK3, CMC1, CMC2, CMC4, CMKLR1, CMTM3, CNBP, CNDP1, CNN3, CNPY2, CNPY3, CNTNAP3B, COA1, COCH, COL16A1, COL7A1, COL9A3, COMMD3, COMMD3-BMI1, COPG2, COPS9, COQ6, CORO1C, CORO6, COX20, COX4I1, COX6C, COX7A1, COX7A2L, CPLX2, CPLX3, CPNE3, CPNE6, CPT1B, CPT1C, CPXM1, CRABP1, CRACD, CREM, CRIP1, CRISPLD1, CRKL, CRTAC1, CRYM, CSAD, CSF1, CSF1R, CSPG4, CSPG5, CSRNP1, CSRP1, CSTF2T, CTSO, CUL9, CX3CR1, CXCL16, CXXC4, CYB5A, CYB5D1, CYB5R2, CYBB, CYP2E1, CYP46A1, CYP51A1, DAD1, DAG1, DBNDD1, DBNDD2, DBP, DCAF12, DCAF5, DCAF7, DCAKD, DCLK2, DCN, DCX, DDR1, DDX21, DDX39B, DDX47, DEMA1, DENND10, DEXI, DGCR2, DGCR6, DGKA, DGKZ, DHRS11, DHTKD1, DIABLO, DLG2, DLL1, DLL3, DMKN, DMRTC1B, DMTN, DNAAF1, DNAJA4, DNAJB6, DNAJC25-GNG10, DNAJC7, DNASE2, DNER, DNLZ, DNM1, DOC2A, DOCK9, DOLK, DPH1, DPYSL3, DRC11, DSCAM, DSCAML1, DST, DTNB, DTX3L, DUS1L, DYRK4, EBI3, ECHDC2, EDNRA, EDNRB, EEF1D, EEF1G, EEF2, EEPD1, EFEMP2, EFS, EGFL8, EGFR, EGLN2, EGR1, EGR2, EIF3C, EIF3CL, EIF4A1, EIF4E, EIF4EBP1, EIF4EBP2, ELOC, EMC6, EML2, ENOSF1, EOLA1, EPB41L3, EPCIP, EPHB1, EPHB6, EPN1, EPS8L2, ERCC5, ERVK3-1, ETFB, ETS1, ETV1, EVL, EZR, F2R, FAAP20, FABP5, FABP6, FAHD2B, FAM110B, FAM153A, FAM156A, FAM167A, FAM168A, FAM181B, FAM204A, FAM219B, FAM221A, FAM228B, FAM47E, FAM86B1, FBXO17, FCGBP, FCHSD2, FDX2, FERMT1, FGD1, FGF13, FGF17, FGFBP3, FIBIN, FJX1, FKBP1B, FLCN, FLRT1, FMC1-LUC7L2, FMNL1, FOLR2, FOXRED2, FRMPD3, FTCD, FTH1, FUNDC2, FXYD1, FXYD7, GABARAP, GABRA2, GAD2, GADD45G, GAK, GAL3ST4, GALNT1, GALNT13, GALNT15, GALNT9, GALT, GANAB, GARNL3, GAS1, GATB, GATD3, GCHFR, GCSH, GDF1, GDPD5, GET4, GFAP, GID8, GIMAP5, GIT2, GJA1, GJB6, GLDC, GLIPR2, GLIS2, GLRX, GLS2, GLUD1, GM2A, GMIP, GNA13, GNB4, GNB5, GNG3, GOLGA8A, GOLGA8B, GOLGA8N, GOLIM4, GOLM1, GOLT1A, GP1BB, GPC2, GPC4, GPHRA, GPHRB, GPI, GPKOW, GPM6B, GPR137B, GPR146, GPR17, GPR34, GPR37L1, GPR75, GPRC5C, GPS2, GPX1, GRIK3, GRIK4, GRIN1, GRIN2C, GRM4, GRN, GSDMB, GSPT2, GSTM2, GSTM5, GSX1, GTF2H2C, GTF2H4, GTF2I, GTF3C4, GUK1, H1-0, H1-10, H2AC18, H2AC19, H2AJ, H3-3A, H4C14, HADHA, HAGH, HAGHL, HAPLN1, HAPLN2, HAPLN4, HARS1, HAUS7, HBA1, HBA2, HDAC10, HDDC2, HECTD4, HEPN1, HERC3, HES6, HEY1, HEY2, HFE, HGS, HHATL, HID1, HIF1A, HIP1, HK2, HLA-A, HLA-B, HLA-C, HLA-DRA, HLA-DRB1, HLA-DRB5, HLA-E, HMGN4, HMOX1, HMX1, HNRNPA0, HNRNPAB, HOPX, HPCA, HPCAL1, HPS6, HSD17B10, HSF4, HSPA13, HSPA1A, HSPA1B, HSPA5, HSPH1, HTRA1, HYI, IAH1, ICAM2, ID1, ID2, ID3, ID4, IDH3A, IFI27, IFI30, IFIT2, IFIT3, IFNAR1, IFNGR1, IFT20, IGFBP5, IGFBP7, IGSF3, IKBKG, IL13RA1, IL17RD, IL3RA, ILF2, ILK, IMMP1L, INAFM2, INO80B, INO80C, INTS11, INTS5, IPO7, IPPK, IQSEC3, IRAK1, IRF9, ISCU, ISY1-RAB43, ITGAE, ITGAV, ITGB1BP1, ITIH4, ITM2C, ITPR1, ITPR2, IZUMO4, JADE3, JAM2, JMJD7, KCNA1, KCNAB2, KCNC1, KCNC4, KCND2, KCNH3, KCNJ10, KCNK4, KCNN3, KCNT1, KCTD1, KCTD11, KCTD12, KCTD20, KCTD5, KIAA0408, KIAA0930, KIAA1549, KIF7, KIFC1, KIFC2, KLC1, KLF12, KLF15, KLHL25, KLHL3, KLRC2, KREMEN1, KRT222, KRTCAP2, L3MBTL1, LAMA5, LAPTM4A, LAPTM4B, LAPTM5, LAT, LCN12, LDLRAD3, LFNG, LGALS3BP, LGALS8, LGI1, LGI4, LHFPL3, LHFPL4, LIFR, LIME1, LIN37, LIN7B, LIX1, LIX1L, LMNB1, LMO7, LOC102724023, LOC102724594, LPAR5, LPCAT4, LPL, LRATD2, LRCH4, LRIG1, LRP10, LRP5, LRRC24, LRRC37A2, LRRC49, LRRC55, LRRC58, LRRC7, LRRC8A, LRRFIP2, LRRN1, LRRN3, LTC4S, LTO1, LUC7L, LUZP2, LY86, LYRM9, LYSMD4, MACF1, MACROH2A2, MAFB, MAGED4, MAGED4B, MAGEF1, MAGEH1, MAGT1, MAL2, MAML2, MAN2C1, MAP1LC3A, MAP3K12, MAP7D2, MAPRE1, MARCKS, MARCKSL1, MASP1, MATK, MATR3, MAVS, MBP, MCF2L, MCF2L2, MCL1, MCM3, MCRIP2, MCTP1, MDFI, MDH1, MDP1, MEMO1, MEX3A, MGST1, MGST3, MIA2, MIB2, MICAL2, MICAL3, MICALL2, MICOS10, MIDN, MIF, MLC1, MLXIPL, MMGT1, MMP14, MMP15, MMP16, MMP17, MMP2, MMP24OS, MOBP, MOK, MORN1, MPEG1, MPPE1, MPV17, MRNIP, MROH7, MRPL22, MRPL23, MRPL38, MRPL48, MRPL53, MRPS18C, MRPS24, MS4A7, MSANTD3-TMEFF1, MSI1, MSTN, MSTO1, MT-ATP8, MT1G, MT3, MTCL1, MTCP1, MTERF4, MTG1, MTHFD2, MTHFS, MTLN, MTPN, MUSTN1, MXRA7, MYBL2, MYC, MYCBP2, MYCL, MYCN, MYH7, MYL5, MYO15B, MYOM2, MYT1L, MZT2A, MZT2B, N4BP2L2, NAA10, NACA, NADSYN1, NAGLU, NAIP, NAPA, NARF, NBL1, NBPF1, NCAM2, NCAN, NCOA4, NDST2, NDUFA10, NDUFA11, NDUFA13, NDUFA3, NDUFA5, NDUFA7, NDUFA9, NDUFAF5, NDUFB1, NDUFB2, NDUFB8, NDUFS7, NDUFS8, NDUFV2, NEDD4L, NEDD8, NEFM, NEIL1, NES, NEURL1, NFATC4, NFIB, NFIX, NGRN, NID1, NKAIN3, NKAIN4, NKD1, NLGN3, NMB, NME2, NMRK1, NNAT, NOG, NOL12, NOMO2, NOMO3, NOTCH1, NOTCH2, NOTCH2NLA, NPAS2, NPEPL1, NPIPA1, NPIPA3, NPIPA5, NPIPA7, NPIPA8, NPIPA9, NPIPB12, NPIPB13, NPIPB2, NPIPB3, NPIPB4, NPIPB5, NPM2, NPM3, NPPA, NQO2, NR2C1, NR4A1, NRARP, NRAS, NRN1L, NRXN3, NTAN1, NTN1, NTPCR, NUDT11, NUSAP1, NXPH1, NXT2, OBSCN, OCIAD2, ODC1, ODF2L, OGDHL, OGFOD2, OGFRL1, OLFM1, OLFM2, OLFML2B, OLFML3, OLIG1, OLIG2, OLR1, OPALIN, OPHN1, OSBPL11, OSGIN2, OVCA2, P2RX5, P2RY12, P2RY13, PAAF1, PACSIN1, PAGR1, PAK2, PAK6, PALD1, PALM2AKAP2, PAM16, PANX1, PARP4, PASK, PBK, PBXIP1, PCDH17, PCDHB9, PCLO, PCNA, PCNX2, PCP4, PCP4L1, PCSK7, PDCD6, PDE1B, PDE4DIP, PDGFRA, PDIA2, PDIA4, PDLIM2, PDXP, PDZD7, PEA15, PENK, PEX12, PFDN5, PFN1, PGAM1, PGAM2, PHF11, PHLDA1, PHLDB1, PHYHIP, PICK1, PID1, PIGL, PIGT, PIK3R2, PILRB, PIN1, PINK1, PINLYP, PKD1, PKIB, PKP4, PLA2G4B, PLA2G4C, PLCH2, PLEKHA1, PLEKHG5, PLEKHH1, PLGLB1, PLIN3, PLLP, PLPP2, PLPPR1, PLSCR3, PLTP, PLVAP, PLXDC1, PMP2, PNCK, PNMA1, PNMT, PODXL2, POFUT1, POLB, POLDIP2, POLDIP3, POLR1D, POLR2F, POLR2J3, POP4, POU3F2, POU3F3, PPFIA3, PPFIA4, PPIA, PPIF, PPIL1, PPIP5K1, PPP1R10, PPP1R12C, PPP1R13B, PPP1R15B, PPP1R16A, PPP1R1A, PPP1R1B, PPP1R3E, PPP2R2C, PPT1, PRCD, PRKCG, PRKCZ, PRKX, PRMT2IP, PRMT7, PRMT8, PRODH, PRPF40B, PRPF6, PRPS1, PRR4, PRRT1, PRRT2, PRRX1, PRSS3, PRSS35, PSAP, PSAT1, PSD, PSKH1, PSMA2, PSMA6, PSMB10, PSMC1, PSMD9, PSMG4, PTAFR, PTK2B, PTN, PTPN5, PTPRN, PTPRZ1, PTRH1, PTS, PTTG1IP, PVALB, PYCR1, PYGB, PYURF, RAB10, RAB14, RAB20, RAB26, RAB29, RAB31, RAB37, RAB40B, RAB41, RAB4B, RAB7A, RABGEF1, RABL2A, RABL2B, RALGAPA1, RALYL, RAP1B, RAP1GAP, RAP2A, RAPGEF3, RARRES2, RASA4, RASA4B, RASD1, RASGRP2, RASSF2, RBBP9, RBFOX1, RBFOX3, RBM34, RBM4, RBM5, RBP1, RBP4, RBPMS, RCBTB2, RCC2, RCOR2, RELL2, RELN, RESP18, REX1BD, RFTN2, RGCC, RGN, RGPD5, RGPD6, RGS10, RGS11, RGS14, RGS3, RHOA, RHOB, RHOF, RHOU, RIIAD1, RIMS1, RIMS2, RIN1, RIN2, RIPK2, RNASE6, RNASEK, RND2, RNF139, RNF175, RNF180, RNF207, RNF212, RNF220, RNPC3, RNPS1, ROGDI, RP2, RPE65, RPH3A, RPL13, RPL14, RPL17, RPL17-C18orf32, RPL18A, RPL26, RPL27A, RPL28, RPL31, RPL34, RPL36A, RPL37, RPL37A, RPL38, RPL39, RPL41, RPN2, RPP21, RPRM, RPRML, RPS10-NUDT3, RPS15A, RPS23, RPS24, RPS27L, RPS29, RPS6KL1, RPS7, RPSA2, RRP9, RSKR, RSRP1, RTEL1, RTL6, RUNDC3A, RYR2, S100A1, S100A13, S1PR2, SALL1, SAMHD1, SAP25, SAPCD2, SARNP, SARS2, SASH3, SCARA3, SCARB2, SCD, SCD5, SCFD2, SCG3, SCHIP1, SCLY, SCN1B, SCRG1, SDC3, SDE2, SDHC, SDR39U1, SEC61A1, SELENOM, SELENON, SELENOW, SELL, SELPLG, SEM1, SEMA4D, SEMA5A, SERF1A, SERF1B, SERF2, SERGEF, SERINC5, SERPINA3, SERPINE1, SEZ6L, SF3B4, SF3B5, SFI1, SFRP2, SFTPC, SGCB, SH2D5, SH3BGRL, SH3BP5, SH3GL3, SH3GLB2, SH3PXD2B, SH3RF3, SH3YL1, SHD, SIGIRR, SIGLEC10, SIGLEC8, SKP1, SLC12A5, SLC15A2, SLC16A1, SLC16A2, SLC16A9, SLC1A6, SLC24A3, SLC25A1, SLC27A5, SLC2A11, SLC31A2, SLC35B2, SLC35F6, SLC39A14, SLC39A6, SLC40A1, SLC4A4, SLC51B, SLC6A12, SLC6A15, SLC7A1, SLC7A10, SLC7A5, SLCO4A1, SLIRP, SLIT1, SLPI, SLX1A, SLX1B, SMAD2, SMAD9, SMARCA1, SMC3, SMG9, SMIM11, SMIM12, SMN1, SMN2, SMO, SMOC1, SMU1, SMYD3, SNAP25, SNCA, SNCB, SNCG, SNRPB, SNX15, SNX18, SNX7, SOAT1, SOCS6, SORBS2, SOWAHA, SOX10, SOX11, SOX12, SOX2, SOX21, SOX3, SOX4, SOX6, SOX8, SOX9, SPACA6, SPARC, SPARCL1, SPEG, SPI1, SPINT2, SPMIP6, SPNS1, SPON1, SPON2, SPP1, SPSB1, SPSB3, SPTB, SPTBN4, SPTSSA, SRCIN1, SRGAP2B, SRGN, SRP19, SRPX, SRRM3, SRXN1, ST18, ST8SIA3, STK17B, STK24, STK25, STPG1, STRADA, STRC, STX1A, SULF2, SULT1A1, SULT1A3, SULT1A4, SULT4A1, SURF4, SYCE1, SYK, SYNDIG1L, SYNE1, SYNGR3, SYNPO, SYNPR, SYT11, SYT5, SYTL1, TAC1, TAF10, TAF1D, TAF7, TAF9B, TARBP1, TBC1D3B, TBC1D3L, TBCD, TCEAL6, TCF12, TCF7L1, TEAD1, TEDC1, TEN1, TENM4, TGFBR1, TGFBR3L, THBS2, THNSL2, THOC1, THOC3, TIMP2, TIMP3, TIMP4, TIPE2, TJP2, TLE5, TLR4, TM2D3, TMED3, TMEM100, TMEM115, TMEM119, TMEM123, TMEM130, TMEM134, TMEM178B, TMEM191B, TMEM191C, TMEM255A, TMEM47, TMEM91, TMEM97, TMSB15A, TMT1A, TMT1B, TMX1, TNC, TNFRSF14, TNFRSF19, TNFRSF21, TNFRSF25, TNFRSF6B, TNNI3K, TNNT1, TNPO1, TNPO3, TNR, TNXB, TOB2, TOGARAM2, TOM1L1, TOMM5, TOMM6, TOP1, TOP2A, TOP3B, TOX, TOX3, TP53, TP53INP1, TPD52L1, TPGS1, TPGS2, TPM1, TPX2, TRAPPC12, TRAPPC5, TREM2, TREX1, TRIM17, TRIM3, TRIM7, TRIM73, TRMT10C, TRMT5, TRMU, TSKU, TSPAN11, TSPAN12, TSPAN6, TSPOAP1, TSTD1, TTC4, TTC7B, TTC9B, TTLL3, TTR, TUBA4A, TUBA8, TUBB, TUBB3, TUNAR, TUT4, TWNK, TXNDC5, TXNIP, TXNL4A, TYROBP, U2AF1, U2AF1L4, UBE2C, UBE2V1, UBL3, UBR4, UCHL3, UGP2, UGT8, UHRF1, UNC13C, UPF3A, UPK3BL1, UPP1, UQCRB, UROS, USP34, UST, VAMP8, VANGL2, VAT1, VAV2, VAX2, VCAM1, VCAN, VEGFA, VILL, VIPR1, VIPR2, VMA21, VPS18, VSIG4, VSNL1, VTI1B, VWA5B2, WASF2, WBP1, WBP1L, WDR19, WDR27, WDR5B, WDR73, WDR90, WFDC1, WFDC2, WIF1, WLS, WNK2, WSCD2, XAF1, XBP1, XPR1, XRN2, YBX1, YES1, YJEFN3, YJU2, YPEL3, YTHDF1, ZACN, ZBED1, ZBED3, ZBTB12, ZBTB33, ZBTB5, ZC3H14, ZC3HAV1, ZCCHC12, ZCCHC24, ZDHHC11, ZDHHC11B, ZDHHC22, ZEB1, ZFP36L2, ZFPL1, ZFR2, ZFTRAF1, ZFYVE21, ZFYVE28, ZGLP1, ZHX2, ZIC1, ZMAT3, ZNF177, ZNF22, ZNF23, ZNF273, ZNF275, ZNF280D, ZNF282, ZNF337, ZNF410, ZNF629, ZNF638, ZNF692, ZNF706, ZNF711, ZNF814, ZNF83, ZNF853, ZNG1A, ZNG1B, ZNG1E, ZNG1F, ZNHIT3, ZNRF3, ZSCAN18, ZSCAN32, ZSWIM8

Column: Table_4.xlsx-tcga_cox-Gene
Caption: Click here for additional data file
Genes (33): ABI3, APBB1IP, APOBEC3C, ARHGDIB, C1QA, C1QB, C1QC, C3AR1, CCR1, CD14, CD4, CD53, CD74, CYBB, HLA-DRA, HLA-DRB1, HLA-E, IL13RA1, LAPTM5, LPAR5, MS4A7, OLFML3, PTAFR, RNASE6, SASH3, SIGLEC10, SPI1, SYK, TIPE2, TMEM119, TREM2, TYROBP, VAMP8

Column: Table_1.xlsx-Sheet1-Gene_symbol
Caption: Click here for additional data file
Genes (23): ABI2, ACTB, ACTN4, BRK1, CAPZB, CD2AP, CYFIP1, DSTN, FLNA, FLNB, INF2, IQGAP1, MYH10, MYH9, MYL6, NCKAP1, PDLIM1, RAC1, RPN1, SLC3A2, SLC7A11, TLN1, WASF2

Column: Table_3.xlsx-Sheet_1-Only_Hub_genes
Caption: Click here for additional data file
Genes (140): ADA2, ADAP2, AGTRAP, ALOX5, ALOX5AP, AOAH, ARHGAP30, ARPC1B, B4GALT1, BIN2, BTK, C2, C3, CASP1, CCR5, CD300A, CD37, CD84, CD86, CEBPA, CIITA, CLEC7A, CLIC1, CMTM7, COL8A2, CSF2RA, CSF3R, CTSC, CTSS, CTSZ, CYBA, CYTH4, DEF6, DOCK2, DOCK8, EVI2B, FBP1, FCER1G, FCGR1A, FCGR2A, FCGR3A, FCGRT, FERMT3, FPR1, FTL, FYB1, GIMAP4, GMFG, GPR65, GPSM3, HAVCR2, HCK, HCLS1, HLA-DMA, HLA-DMB, HLA-DOA, HLA-DPA1, HLA-DPB1, HPGDS, IGSF6, IL10RA, IL18, INPP5D, IRF5, ITGAL, ITGAM, ITGB2, KCNQ1, LAIR1, LAT2, LCP1, LCP2, LGALS9, LHFPL2, LILRB1, LILRB4, LPAR6, LPCAT2, LRRC25, LY96, LYN, MILR1, MNDA, MS4A6A, MSR1, MYO1F, NCF4, NCKAP1L, NFAM1, NPC2, OSCAR, PARVG, PIK3AP1, PIK3R5, PLCB2, PLEK, PLXDC2, PTGS1, PTPN6, PTPRC, PYGL, RAB32, RAC2, RASAL3, RCSD1, RGS19, RHBDF2, RNASE2, RNF135, RPS6KA1, S100A11, SAMSN1, SCIN, SERPINA1, SERPINB1, SH3TC1, SIGLEC9, SIPA1, SLA, SLC11A1, SLC15A3, SLC16A3, SLC1A5, SLC2A5, SLC7A7, SQOR, STAT5A, TBXAS1, THEMIS2, TLR1, TLR2, TLR7, TMIGD3, TMSB4X, TNFRSF1B, TYMP, UCP2, UNC93B1, VAV1, VIM

Column: Table_3.xlsx-Sheet_1-Only_DEGs
Caption: Click here for additional data file
Genes (1556): A1BG, A2M, AAR2, AARSD1, ABCA1, ABCA5, ABCA7, ABCB6, ABCB9, ABCC8, ABHD16A, ABHD17A, ABHD4, ABL1, ABLIM2, ABTB1, ACAA2, ACAD11, ACADVL, ACAP1, ACKR3, ACLY, ACTB, ACTG1, ACY1, ACYP1, ACYP2, ADAM33, ADAP1, ADCYAP1R1, ADGRG1, ADIRF, ADORA2A, AFAP1, AFMID, AGAP2, AGAP3, AGAP4, AGAP5, AGPAT5, AGT, AHI1, AIFM3, AK1, AKR1C2, ALCAM, ALDH18A1, ALDH1B1, ALKBH6, ALS2CL, ALYREF, AMOTL1, AMOTL2, AMY2B, ANAPC15, ANGPTL2, ANK3, ANKHD1, ANKIB1, ANKRD13D, ANKRD36, ANKRD36B, ANKRD37, ANKRD39, ANKS1B, ANO6, ANOS1, ANTXR1, ANXA3, ANXA9, AOPEP, AP1G2, AP3B2, AP3S1, APEX1, APLN, APLNR, APOE, AQP1, AQP4, ARHGAP31, ARHGAP44, ARHGDIG, ARHGEF26, ARHGEF6, ARID5B, ARL17A, ARL6IP4, ARMH1, ARPC4-TTLL3, ARPIN-AP3S2, ARPP21, AS3MT, ASB3, ASCL1, ASIC4, ASPDH, ASPH, ASPSCR1, ASS1, ASTN1, ATF6, ATF7IP2, ATOX1, ATP1B2, ATP5IF1, ATP5MC3, ATP5MF, ATP5MJ, ATP5PD, ATP5PO, ATP6V0C, ATRN, ATXN2, ATXN3, AZI2, B4GALT5, BACC1, BAIAP2, BBIP1, BBOX1, BBS1, BBS10, BCAN, BCAS1, BCHE, BCL11A, BCO2, BDH1, BEGAIN, BEST3, BEX5, BICDL1, BMP2, BMP7, BOLA2, BOLA2-SMG1P6, BOLA2B, BOLA3, BORCS8, BRF1, BRI3, BRINP2, BRK1, BRSK2, BSCL2, BTBD17, BTG2, BYSL, C11orf98, C12orf76, C18orf32, C1QL1, C1QL4, C1QTNF4, C1QTNF5, C1orf226, C2orf92, C4A, C4B, C5orf15, C6orf47, C6orf62, C6orf89, CA11, CABP1, CACNA1A, CACNB3, CACNG4, CADM4, CADPS, CALB1, CALB2, CALCRL, CALM2, CALR, CALU, CALY, CAMK1, CAMK2B, CAMKK1, CAMTA1, CANX, CAPN3, CAPRIN2, CARD19, CARMIL2, CARS2, CARTPT, CASK, CASQ1, CATSPER2, CBLN3, CBS, CBX7, CCDC107, CCDC159, CCDC167, CCDC180, CCDC50, CCDC57, CCDC71, CCDC71L, CCDC78, CCDC80, CCDC85C, CCDC88B, CCDC92, CCL3, CCL3L1, CCL4, CCL4L2, CCM2, CCN2, CCND1, CCND2, CCNDBP1, CCNI2, CCNK, CCNL1, CCPG1, CCZ1, CCZ1B, CD22, CD24, CD38, CD44, CDC42EP1, CDC50A, CDH2, CDH20, CDK10, CDK11A, CDK3, CDKN2B, CDRT4, CELF4, CELF6, CEMP1, CENATAC, CENPS, CENPV, CEP15, CEP95, CERCAM, CERS5, CES4A, CFB, CFC1, CFLAR, CH25H, CHAD, CHCHD10, CHCHD7, CHD5, CHKB, CHMP4A, CHN1, CHN2, CHORDC1, CHST11, CHST14, CHST3, CHST9, CIB1, CKAP4, CKMT1A, CKMT1B, CKS2, CLASRP, CLDN10, CLEC2L, CLIC4, CLK1, CLK3, CMC1, CMC2, CMC4, CMKLR1, CMTM3, CNBP, CNDP1, CNN3, CNPY2, CNPY3, CNTNAP3B, COA1, COCH, COL16A1, COL7A1, COL9A3, COMMD3, COMMD3-BMI1, COPG2, COPS9, COQ6, CORO1C, CORO6, COX20, COX4I1, COX6C, COX7A1, COX7A2L, CPLX2, CPLX3, CPNE3, CPNE6, CPT1B, CPT1C, CPXM1, CRABP1, CRACD, CREM, CRIP1, CRISPLD1, CRKL, CRTAC1, CRYM, CSAD, CSF1, CSPG4, CSPG5, CSRNP1, CSRP1, CSTF2T, CTSO, CUL9, CX3CR1, CXCL16, CXXC4, CYB5A, CYB5D1, CYB5R2, CYP2E1, CYP46A1, CYP51A1, DAD1, DAG1, DBNDD1, DBNDD2, DBP, DCAF12, DCAF5, DCAF7, DCAKD, DCLK2, DCN, DCX, DDR1, DDX21, DDX39B, DDX47, DEMA1, DENND10, DEXI, DGCR2, DGCR6, DGKA, DGKZ, DHRS11, DHTKD1, DIABLO, DLG2, DLL1, DLL3, DMKN, DMRTC1B, DMTN, DNAAF1, DNAJA4, DNAJB6, DNAJC25-GNG10, DNAJC7, DNASE2, DNER, DNLZ, DNM1, DOC2A, DOCK9, DOLK, DPH1, DPYSL3, DRC11, DSCAM, DSCAML1, DST, DTNB, DTX3L, DUS1L, DYRK4, EBI3, ECHDC2, EDNRA, EDNRB, EEF1D, EEF1G, EEF2, EEPD1, EFEMP2, EFS, EGFL8, EGFR, EGLN2, EGR1, EGR2, EIF3C, EIF3CL, EIF4A1, EIF4E, EIF4EBP1, EIF4EBP2, ELOC, EMC6, EML2, ENOSF1, EOLA1, EPB41L3, EPCIP, EPHB1, EPHB6, EPN1, EPS8L2, ERCC5, ERVK3-1, ETFB, ETS1, ETV1, EVL, EZR, F2R, FAAP20, FABP5, FABP6, FAHD2B, FAM110B, FAM153A, FAM156A, FAM167A, FAM168A, FAM181B, FAM204A, FAM219B, FAM221A, FAM228B, FAM47E, FAM86B1, FBXO17, FCGBP, FCHSD2, FDX2, FERMT1, FGD1, FGF13, FGF17, FGFBP3, FIBIN, FJX1, FKBP1B, FLCN, FLRT1, FMC1-LUC7L2, FMNL1, FOLR2, FOXRED2, FRMPD3, FTCD, FTH1, FUNDC2, FXYD1, FXYD7, GABARAP, GABRA2, GAD2, GADD45G, GAK, GAL3ST4, GALNT1, GALNT13, GALNT15, GALNT9, GALT, GANAB, GARNL3, GAS1, GATB, GATD3, GCHFR, GCSH, GDF1, GDPD5, GET4, GFAP, GID8, GIMAP5, GIT2, GJA1, GJB6, GLDC, GLIPR2, GLIS2, GLRX, GLS2, GLUD1, GM2A, GMIP, GNA13, GNB4, GNB5, GNG3, GOLGA8A, GOLGA8B, GOLGA8N, GOLIM4, GOLM1, GOLT1A, GP1BB, GPC2, GPC4, GPHRA, GPHRB, GPI, GPKOW, GPM6B, GPR137B, GPR146, GPR17, GPR34, GPR37L1, GPR75, GPRC5C, GPS2, GPX1, GRIK3, GRIK4, GRIN1, GRIN2C, GRM4, GRN, GSDMB, GSPT2, GSTM2, GSTM5, GSX1, GTF2H2C, GTF2H4, GTF2I, GTF3C4, GUK1, H1-0, H1-10, H2AC18, H2AC19, H2AJ, H3-3A, H4C14, HADHA, HAGH, HAGHL, HAPLN1, HAPLN2, HAPLN4, HARS1, HAUS7, HBA1, HBA2, HDAC10, HDDC2, HECTD4, HEPN1, HERC3, HES6, HEY1, HEY2, HFE, HGS, HHATL, HID1, HIF1A, HIP1, HK2, HLA-A, HLA-B, HLA-C, HLA-DRB5, HMGN4, HMOX1, HMX1, HNRNPA0, HNRNPAB, HOPX, HPCA, HPCAL1, HPS6, HSD17B10, HSF4, HSPA13, HSPA1A, HSPA1B, HSPA5, HSPH1, HTRA1, HYI, IAH1, ICAM2, ID1, ID2, ID3, ID4, IDH3A, IFI27, IFI30, IFIT2, IFIT3, IFNAR1, IFNGR1, IFT20, IGFBP5, IGFBP7, IGSF3, IKBKG, IL17RD, IL3RA, ILF2, ILK, IMMP1L, INAFM2, INO80B, INO80C, INTS11, INTS5, IPO7, IPPK, IQSEC3, IRAK1, IRF9, ISCU, ISY1-RAB43, ITGAE, ITGAV, ITGB1BP1, ITIH4, ITM2C, ITPR1, ITPR2, IZUMO4, JADE3, JAM2, JMJD7, KCNA1, KCNAB2, KCNC1, KCNC4, KCND2, KCNH3, KCNJ10, KCNK4, KCNN3, KCNT1, KCTD1, KCTD11, KCTD12, KCTD20, KCTD5, KIAA0408, KIAA0930, KIAA1549, KIF7, KIFC1, KIFC2, KLC1, KLF12, KLF15, KLHL25, KLHL3, KLRC2, KREMEN1, KRT222, KRTCAP2, L3MBTL1, LAMA5, LAPTM4A, LAPTM4B, LAT, LCN12, LDLRAD3, LFNG, LGALS3BP, LGALS8, LGI1, LGI4, LHFPL3, LHFPL4, LIFR, LIME1, LIN37, LIN7B, LIX1, LIX1L, LMNB1, LMO7, LOC102724023, LOC102724594, LPCAT4, LPL, LRATD2, LRCH4, LRIG1, LRP10, LRP5, LRRC24, LRRC37A2, LRRC49, LRRC55, LRRC58, LRRC7, LRRC8A, LRRFIP2, LRRN1, LRRN3, LTC4S, LTO1, LUC7L, LUZP2, LYRM9, LYSMD4, MACF1, MACROH2A2, MAFB, MAGED4, MAGED4B, MAGEF1, MAGEH1, MAGT1, MAL2, MAML2, MAN2C1, MAP1LC3A, MAP3K12, MAP7D2, MAPRE1, MARCKS, MARCKSL1, MASP1, MATK, MATR3, MAVS, MBP, MCF2L, MCF2L2, MCL1, MCM3, MCRIP2, MCTP1, MDFI, MDH1, MDP1, MEMO1, MEX3A, MGST1, MGST3, MIA2, MIB2, MICAL2, MICAL3, MICALL2, MICOS10, MIDN, MIF, MLC1, MLXIPL, MMGT1, MMP14, MMP15, MMP16, MMP17, MMP2, MMP24OS, MOBP, MOK, MORN1, MPEG1, MPPE1, MPV17, MRNIP, MROH7, MRPL22, MRPL23, MRPL38, MRPL48, MRPL53, MRPS18C, MRPS24, MSANTD3-TMEFF1, MSI1, MSTN, MSTO1, MT-ATP8, MT1G, MT3, MTCL1, MTCP1, MTERF4, MTG1, MTHFD2, MTHFS, MTLN, MTPN, MUSTN1, MXRA7, MYBL2, MYC, MYCBP2, MYCL, MYCN, MYH7, MYL5, MYO15B, MYOM2, MYT1L, MZT2A, MZT2B, N4BP2L2, NAA10, NACA, NADSYN1, NAGLU, NAIP, NAPA, NARF, NBL1, NBPF1, NCAM2, NCAN, NCOA4, NDST2, NDUFA10, NDUFA11, NDUFA13, NDUFA3, NDUFA5, NDUFA7, NDUFA9, NDUFAF5, NDUFB1, NDUFB2, NDUFB8, NDUFS7, NDUFS8, NDUFV2, NEDD4L, NEDD8, NEFM, NEIL1, NES, NEURL1, NFATC4, NFIB, NFIX, NGRN, NID1, NKAIN3, NKAIN4, NKD1, NLGN3, NMB, NME2, NMRK1, NNAT, NOG, NOL12, NOMO2, NOMO3, NOTCH1, NOTCH2, NOTCH2NLA, NPAS2, NPEPL1, NPIPA1, NPIPA3, NPIPA5, NPIPA7, NPIPA8, NPIPA9, NPIPB12, NPIPB13, NPIPB2, NPIPB3, NPIPB4, NPIPB5, NPM2, NPM3, NPPA, NQO2, NR2C1, NR4A1, NRARP, NRAS, NRN1L, NRXN3, NTAN1, NTN1, NTPCR, NUDT11, NUSAP1, NXPH1, NXT2, OBSCN, OCIAD2, ODC1, ODF2L, OGDHL, OGFOD2, OGFRL1, OLFM1, OLFM2, OLFML2B, OLIG1, OLIG2, OLR1, OPALIN, OPHN1, OSBPL11, OSGIN2, OVCA2, P2RX5, P2RY12, P2RY13, PAAF1, PACSIN1, PAGR1, PAK2, PAK6, PALD1, PALM2AKAP2, PAM16, PANX1, PARP4, PASK, PBK, PBXIP1, PCDH17, PCDHB9, PCLO, PCNA, PCNX2, PCP4, PCP4L1, PCSK7, PDCD6, PDE1B, PDE4DIP, PDGFRA, PDIA2, PDIA4, PDLIM2, PDXP, PDZD7, PEA15, PENK, PEX12, PFDN5, PFN1, PGAM1, PGAM2, PHF11, PHLDA1, PHLDB1, PHYHIP, PICK1, PID1, PIGL, PIGT, PIK3R2, PILRB, PIN1, PINK1, PINLYP, PKD1, PKIB, PKP4, PLA2G4B, PLA2G4C, PLCH2, PLEKHA1, PLEKHG5, PLEKHH1, PLGLB1, PLIN3, PLLP, PLPP2, PLPPR1, PLSCR3, PLTP, PLVAP, PLXDC1, PMP2, PNCK, PNMA1, PNMT, PODXL2, POFUT1, POLB, POLDIP2, POLDIP3, POLR1D, POLR2F, POLR2J3, POP4, POU3F2, POU3F3, PPFIA3, PPFIA4, PPIA, PPIF, PPIL1, PPIP5K1, PPP1R10, PPP1R12C, PPP1R13B, PPP1R15B, PPP1R16A, PPP1R1A, PPP1R1B, PPP1R3E, PPP2R2C, PPT1, PRCD, PRKCG, PRKCZ, PRKX, PRMT2IP, PRMT7, PRMT8, PRODH, PRPF40B, PRPF6, PRPS1, PRR4, PRRT1, PRRT2, PRRX1, PRSS3, PRSS35, PSAP, PSAT1, PSD, PSKH1, PSMA2, PSMA6, PSMB10, PSMC1, PSMD9, PSMG4, PTK2B, PTN, PTPN5, PTPRN, PTPRZ1, PTRH1, PTS, PTTG1IP, PVALB, PYCR1, PYGB, PYURF, RAB10, RAB14, RAB20, RAB26, RAB29, RAB31, RAB37, RAB40B, RAB41, RAB4B, RAB7A, RABGEF1, RABL2A, RABL2B, RALGAPA1, RALYL, RAP1B, RAP1GAP, RAP2A, RAPGEF3, RARRES2, RASA4, RASA4B, RASD1, RASGRP2, RASSF2, RBBP9, RBFOX1, RBFOX3, RBM34, RBM4, RBM5, RBP1, RBP4, RBPMS, RCBTB2, RCC2, RCOR2, RELL2, RELN, RESP18, REX1BD, RFTN2, RGCC, RGN, RGPD5, RGPD6, RGS11, RGS14, RGS3, RHOA, RHOB, RHOF, RHOU, RIIAD1, RIMS1, RIMS2, RIN1, RIN2, RIPK2, RNASEK, RND2, RNF139, RNF175, RNF180, RNF207, RNF212, RNF220, RNPC3, RNPS1, ROGDI, RP2, RPE65, RPH3A, RPL13, RPL14, RPL17, RPL17-C18orf32, RPL18A, RPL26, RPL27A, RPL28, RPL31, RPL34, RPL36A, RPL37, RPL37A, RPL38, RPL39, RPL41, RPN2, RPP21, RPRM, RPRML, RPS10-NUDT3, RPS15A, RPS23, RPS24, RPS27L, RPS29, RPS6KL1, RPS7, RPSA2, RRP9, RSKR, RSRP1, RTEL1, RTL6, RUNDC3A, RYR2, S100A1, S100A13, S1PR2, SALL1, SAMHD1, SAP25, SAPCD2, SARNP, SARS2, SCARA3, SCARB2, SCD, SCD5, SCFD2, SCG3, SCHIP1, SCLY, SCN1B, SCRG1, SDC3, SDE2, SDHC, SDR39U1, SEC61A1, SELENOM, SELENON, SELENOW, SELL, SELPLG, SEM1, SEMA4D, SEMA5A, SERF1A, SERF1B, SERF2, SERGEF, SERINC5, SERPINA3, SERPINE1, SEZ6L, SF3B4, SF3B5, SFI1, SFRP2, SFTPC, SGCB, SH2D5, SH3BGRL, SH3BP5, SH3GL3, SH3GLB2, SH3PXD2B, SH3RF3, SH3YL1, SHD, SIGIRR, SIGLEC8, SKP1, SLC12A5, SLC15A2, SLC16A1, SLC16A2, SLC16A9, SLC1A6, SLC24A3, SLC25A1, SLC27A5, SLC2A11, SLC31A2, SLC35B2, SLC35F6, SLC39A14, SLC39A6, SLC40A1, SLC4A4, SLC51B, SLC6A12, SLC6A15, SLC7A1, SLC7A10, SLC7A5, SLCO4A1, SLIRP, SLIT1, SLPI, SLX1A, SLX1B, SMAD2, SMAD9, SMARCA1, SMC3, SMG9, SMIM11, SMIM12, SMN1, SMN2, SMO, SMOC1, SMU1, SMYD3, SNAP25, SNCA, SNCB, SNCG, SNRPB, SNX15, SNX18, SNX7, SOAT1, SOCS6, SORBS2, SOWAHA, SOX10, SOX11, SOX12, SOX2, SOX21, SOX3, SOX4, SOX6, SOX8, SOX9, SPACA6, SPARC, SPARCL1, SPEG, SPINT2, SPMIP6, SPNS1, SPON1, SPON2, SPP1, SPSB1, SPSB3, SPTB, SPTBN4, SPTSSA, SRCIN1, SRGAP2B, SRGN, SRP19, SRPX, SRRM3, SRXN1, ST18, ST8SIA3, STK17B, STK24, STK25, STPG1, STRADA, STRC, STX1A, SULF2, SULT1A1, SULT1A3, SULT1A4, SULT4A1, SURF4, SYCE1, SYNDIG1L, SYNE1, SYNGR3, SYNPO, SYNPR, SYT11, SYT5, SYTL1, TAC1, TAF10, TAF1D, TAF7, TAF9B, TARBP1, TBC1D3B, TBC1D3L, TBCD, TCEAL6, TCF12, TCF7L1, TEAD1, TEDC1, TEN1, TENM4, TGFBR1, TGFBR3L, THBS2, THNSL2, THOC1, THOC3, TIMP2, TIMP3, TIMP4, TJP2, TLE5, TLR4, TM2D3, TMED3, TMEM100, TMEM115, TMEM123, TMEM130, TMEM134, TMEM178B, TMEM191B, TMEM191C, TMEM255A, TMEM47, TMEM91, TMEM97, TMSB15A, TMT1A, TMT1B, TMX1, TNC, TNFRSF14, TNFRSF19, TNFRSF21, TNFRSF25, TNFRSF6B, TNNI3K, TNNT1, TNPO1, TNPO3, TNR, TNXB, TOB2, TOGARAM2, TOM1L1, TOMM5, TOMM6, TOP1, TOP2A, TOP3B, TOX, TOX3, TP53, TP53INP1, TPD52L1, TPGS1, TPGS2, TPM1, TPX2, TRAPPC12, TRAPPC5, TREX1, TRIM17, TRIM3, TRIM7, TRIM73, TRMT10C, TRMT5, TRMU, TSKU, TSPAN11, TSPAN12, TSPAN6, TSPOAP1, TSTD1, TTC4, TTC7B, TTC9B, TTLL3, TTR, TUBA4A, TUBA8, TUBB, TUBB3, TUNAR, TUT4, TWNK, TXNDC5, TXNIP, TXNL4A, U2AF1, U2AF1L4, UBE2C, UBE2V1, UBL3, UBR4, UCHL3, UGP2, UGT8, UHRF1, UNC13C, UPF3A, UPK3BL1, UPP1, UQCRB, UROS, USP34, UST, VANGL2, VAT1, VAV2, VAX2, VCAM1, VCAN, VEGFA, VILL, VIPR1, VIPR2, VMA21, VPS18, VSNL1, VTI1B, VWA5B2, WASF2, WBP1, WBP1L, WDR19, WDR27, WDR5B, WDR73, WDR90, WFDC1, WFDC2, WIF1, WLS, WNK2, WSCD2, XAF1, XBP1, XPR1, XRN2, YBX1, YES1, YJEFN3, YJU2, YPEL3, YTHDF1, ZACN, ZBED1, ZBED3, ZBTB12, ZBTB33, ZBTB5, ZC3H14, ZC3HAV1, ZCCHC12, ZCCHC24, ZDHHC11, ZDHHC11B, ZDHHC22, ZEB1, ZFP36L2, ZFPL1, ZFR2, ZFTRAF1, ZFYVE21, ZFYVE28, ZGLP1, ZHX2, ZIC1, ZMAT3, ZNF177, ZNF22, ZNF23, ZNF273, ZNF275, ZNF280D, ZNF282, ZNF337, ZNF410, ZNF629, ZNF638, ZNF692, ZNF706, ZNF711, ZNF814, ZNF83, ZNF853, ZNG1A, ZNG1B, ZNG1E, ZNG1F, ZNHIT3, ZNRF3, ZSCAN18, ZSCAN32, ZSWIM8

Column: Table_3.xlsx-Sheet_1-Hub_genes_AND_DEGs
Caption: Click here for additional data file
Genes (38): ABI3, AIF1, APBB1IP, APOBEC3C, ARHGDIB, C1QA, C1QB, C1QC, C3AR1, CCR1, CD14, CD4, CD53, CD74, CSF1R, CYBB, HLA-DRA, HLA-DRB1, HLA-E, IL13RA1, LAPTM5, LPAR5, LY86, MS4A7, OLFML3, PTAFR, RGS10, RNASE6, SASH3, SIGLEC10, SPI1, SYK, TIPE2, TMEM119, TREM2, TYROBP, VAMP8, VSIG4
